Paper: PMC11177050
Gene lists read by software from the paper's tables and supplementary files (Rummagene). Names were converted to human gene symbols, whatever the organism studied; row order is not kept.

Column: main.nxml-Table_4-Strain_number
Genes (6): F5 F2 F8 F7 F3 ATP5PF
